Gene lists read by software from the paper's tables and supplementary files (Rummagene). Names were converted to human gene symbols, whatever the organism studied; row order is not kept.

Genes (10): ATP6V0D2 ATP6V1F CPLX1 SLC17A7 SLC18A3 SLC32A1 SNAP25 STX1A SYT1 VAMP2
Column: Table_5.docx-0-Supplementary_Table_5_The_Degree_algorithm_results_of_cytoHubba_1
Caption: consequences of KEGG enrichment, we found the hub genes of this pathway using cytoHubba (**Supplementary Table 5**)  Click here for additional data file

Paper: PMC9500234
